Paper: PMC6746880
Source: Rummagene, which extracts columns of genes from supplementary tables. Genes are given as human symbols even where the study used another organism, and not in the table's order.

Column: 11262_2019_1676_MOESM1_ESM.doc-0-Gene_name
Caption: Supplementary material 1 (DOC 31 kb)
Genes (6): AKT1, FABP2, MBL2, NFIL3, PIGR, PLP1
